Paper: PMC5838020
Gene lists read by software from the paper's tables and supplementary files (Rummagene). Names were converted to human gene symbols, whatever the organism studied; row order is not kept.

Column: fcimb-08-00050.nxml--Name
Caption: factors, 20 of which have been described for being involved in angiogenesis (G-CSF, GM-CSF, IL-**1**)  Factors differentially secreted in coculture in presence or absence of developing gametocytesCXCL9CCL3IL1BVEGFEGFFGFCCL2CXCL10IL8IL6HGFGM-CSFG-CSFCCL5CCL11IL1RAIL2IL12IL15IL17IL7IFNaIL2RIL4IL5CCL4IL10IL13IFNgTNFa
Genes (22): CCL2 IL5 IL10 IL15 IL6 CCL11 HGF CXCL10 IL2 IL2RA IL13 IL1B IL17A CXCL9 CCL5 EGF IL4 IL7 CCL4 VEGFA CXCL8 CCL3
